Gene lists read by software from the paper's tables and supplementary files (Rummagene). Names were converted to human gene symbols, whatever the organism studied; row order is not kept.

Genes (11): ACTB BAX BCL2 CCND1 EGFR ERBB2 ERBB3 MCL1 NECTIN4 TACSTD2 VIM
Column: Data_Sheet_1.docx-0-Gene_symbol

Paper: PMC11583063
